Source: Rummagene, which extracts columns of genes from supplementary tables. Genes are given as human symbols even where the study used another organism, and not in the table's order.

Genes (34): ATP2B1 C11orf96 CCNA1 CXCL10 FLT1 FSCN1 GFPT2 HERC5 HIVEP2 IFIT2 IRF7 ISG15 KLF5 LYN MFSD2A NBN NKX3-1 NT5C3A OASL PALM2AKAP2 PELI1 PLA2G4A PTGER4 REL RIGI RND3 RNF19B SLC22A23 SPAG1 SYNM TNFAIP2 TNIK UNC5C XIRP1
Column: pone.0173115.s002.xlsx-Lists-Unnamed_1
Caption: list of differentially expressed genes on LPS and JQ1 treatment described in Fig 1A (**S2 Appendix**)  iBET_AM_gene_lists.A table containing a complete list of significantly differentially expressed genes on LPS and JQ1 treatment described in Fig 1B.(XLSX)  Click here for additional data file

Genes (20): APOBEC3A BRIP1 CXCL11 DHX58 EPSTI1 HELZ2 HESX1 IFI44 IFIT1 IFIT3 ISG20 KANK1 MX1 MX2 OAS2 PAX5 RSAD2 SLC38A5 STAP1 TNFSF10
Column: pone.0173115.s002.xlsx-Lists-Unnamed_2

Genes (9): ABCA6 ANKRD22 CASP5 CLDN1 CMPK2 ETV7 IL1RN USP18 XAF1
Column: pone.0173115.s002.xlsx-Lists-Unnamed_3

Genes (65): A4GALT ABTB2 ACSL1 ADA CCL19 CCL3 CCL4 CCL5 CCR7 CD38 CD40 CDC42EP2 CH25H CHST2 CKB CXCL2 CXCL3 DNAJB5 DUSP5 DUSP8 EHD1 EREG ETV5 FAM124A GBP1 GBP5 GCH1 GCNT4 GJB2 GRAMD1A HPN HS3ST3B1 ICAM1 IER3 IL15RA IRAK2 ITGA1 MAMLD1 MAP3K8 MYO1B NAMPT NCF1 NFKB1 NFKB2 NFKBIZ NTN1 PTX3 SCN1B SERPINB9 SOCS1 SOCS3 SOD2 STAT4 STK26 SYNPO TNC TNF TNFAIP3 TNFAIP6 TNFSF9 TNIP1 TP53INP2 TRAF1 WTAP ZC3H12A
Column: pone.0173115.s002.xlsx-Lists-Unnamed_5

Genes (10): FFAR2 IGFBP4 LAMA3 LAMP3 MYH11 NIPAL4 PDGFRL SLAMF7 TNFRSF4 WNT5A
Column: pone.0173115.s002.xlsx-Lists-Unnamed_6

Genes (48): ACOD1 BCL2L14 C1QTNF1 CCL1 CCL15 CCL8 CD80 CHST3 CSF2 CYP27B1 CYP3A7 DNAAF1 EBI3 EDN1 FPR2 GP1BA HEY1 HSD11B1 IDO1 IDO2 IFI44L IFITM1 IL12B IL19 IL23A IL27 IL2RA IL36G INHBA ITGB8 LAD1 MYO1G NDP NEURL3 NHS OSM PDE4B PNPLA1 POU2F2 PSTPIP2 PTGIR RASGRP1 SGPP2 SLAMF1 SLC1A2 SLC39A8 SSTR2 TNFSF15
Column: pone.0173115.s002.xlsx-Lists-Unnamed_7

Genes (22): CCL20 CCL3L3 CCL4L2 CCM2L CD274 CSF3 CXCL1 CXCL8 CYP3A5 ELOVL7 G0S2 GPR132 IL1B IL6 IL7R JAG1 MAP1LC3A MARCKS MCOLN2 PTGS2 TMEM171 TNIP3
Column: pone.0173115.s002.xlsx-Lists-Unnamed_8; pone.0173115.s002.xlsx-Lists-Unnamed_17

Genes (48): ABTB3 AMPD3 AOC2 ASS1 BMP6 C3 CA12 CCL7 CD82 COXFA4L3 CRISPLD2 CXCL5 DPYSL3 ENPP2 EPOP H2BC21 ITGB3 KYNU LIMK2 MET MMP1 MMP10 MN1 MSC MT1E MT1G MT1H MT1X MT2A MYH10 NEURL2 NFKBIA PDE4D PI3 PIM2 PLAUR PLTP PNRC1 PPP1R1A PROCR PTGES SERPINB2 SLC2A6 SLCO4A1 SPACA6 TMEM132A TMEM158 VCAN
Column: pone.0173115.s002.xlsx-Lists-Unnamed_9

Genes (6): ABCB5 AK4 IL18R1 LAMB3 RHOH RIPOR2
Column: pone.0173115.s002.xlsx-Lists-Unnamed_11

Genes (25): ADGRE1 ADGRE3 ADGRG2 CCL23 CCL24 CD300E CP CRACD CXCR5 GNA14 GZMB HBEGF IL32 MT1F MT1M NKG7 PID1 PLA1A PTPRF RCAN2 SLC24A3 SLC7A2 TNFRSF18 VEGFA ZSWIM4
Column: pone.0173115.s002.xlsx-Lists-Unnamed_12

Genes (102): A4GALT ABTB2 ACSL1 ADA ATP2B1 C11orf96 CCL19 CCL3 CCL4 CCL5 CCNA1 CCR7 CD38 CD40 CDC42EP2 CH25H CHST2 CKB CXCL10 CXCL2 CXCL3 DNAJB5 DUSP5 DUSP8 EHD1 EREG ETV5 F3 FAM124A FLT1 FSCN1 GBP1 GBP5 GCH1 GCNT4 GFPT2 GJB2 GRAMD1A HERC5 HIVEP2 HPN HS3ST3B1 ICAM1 IER3 IFIT2 IL15RA IL18 IRAK2 IRF7 ISG15 ITGA1 KLF5 LIF LYN MAMLD1 MAP3K8 MFSD2A MYO1B NAMPT NBN NCF1 NFKB1 NFKB2 NFKBIZ NKX3-1 NT5C3A NTN1 OASL PALM2AKAP2 PELI1 PLA2G4A PTGER4 PTX3 REL RIGI RND3 RNF19B SCN1B SERPINB9 SLC22A23 SOCS1 SOCS3 SOD2 SPAG1 STAT4 STK26 SYNM SYNPO TNC TNF TNFAIP2 TNFAIP3 TNFAIP6 TNFSF9 TNIK TNIP1 TP53INP2 TRAF1 UNC5C WTAP XIRP1 ZC3H12A
Column: pone.0173115.s002.xlsx-Lists-Unnamed_15

Genes (80): ABCA6 ACOD1 ANKRD22 APOBEC3A BCL2L14 BRIP1 C1QTNF1 CASP5 CCL1 CCL15 CCL8 CHST3 CLDN1 CMPK2 CSF2 CXCL11 CYP27B1 CYP3A7 DHX58 DNAAF1 EBI3 EDN1 EPSTI1 ETV7 FFAR2 FPR2 HELZ2 HESX1 HEY1 HSD11B1 IDO1 IDO2 IFI44 IFI44L IFIT1 IFIT3 IFITM1 IGFBP4 IL12B IL19 IL23A IL27 IL2RA IL36G INHBA ISG20 KANK1 LAD1 LAMA3 LAMP3 MX1 MX2 MYH11 NDP NEURL3 NIPAL4 OAS2 OSM PAX5 PDE4B PDGFRL PNPLA1 POU2F2 PSTPIP2 PTGIR RASGRP1 RSAD2 SGPP2 SLAMF1 SLAMF7 SLC1A2 SLC38A5 SLC39A8 SSTR2 STAP1 TNFRSF4 TNFSF10 USP18 WNT5A XAF1
Column: pone.0173115.s002.xlsx-Lists-Unnamed_16

Paper: PMC5332090
